Paper: PMC7883238
Gene lists read by software from the paper's tables and supplementary files (Rummagene). Names were converted to human gene symbols, whatever the organism studied; row order is not kept.

Column: RMV-31-1.nxml--Virus
Genes (28): PABPC1, EIF4G2, IRF7, C3, MAVS, TBP, IFNAR1, PLEKHM1, IRF3, GBF1, GAB1, TAB2, TAB3, ZC3HAV1, TNKS, TICAM1, CREB1, IRF9, SNAP29, NLRP3, SSB, GSDMD, PCBP2, NLRP12, DMD, IFIH1, SRF, NBR1
